Source: Rummagene, which extracts columns of genes from supplementary tables. Genes are given as human symbols even where the study used another organism, and not in the table's order.

Genes (1545): ABCC1 ABCC5 ABHD12 ABHD16A ABHD17B ABHD18 ABHD2 ABI1 ABL2 ACER2 ACLY ACOX3 ACSF3 ACSL3 ACTN1 ACTN4 ACTR1B ACTR2 ACYP2 ADAM10 ADAM17 ADAM23 ADAM9 ADARB1 ADCY2 ADD3 ADGRB3 ADGRL1 ADGRL2 ADGRV1 ADNP ADSS2 AEBP2 AEN AFDN AFF4 AGAP1 AGBL3 AGFG1 AGK AGRN AHDC1 AHRR AKAP12 AKAP8 AKIRIN1 AKT1 AKT2 ALCAM ALDH7A1 ALG13 ALG5 ALG9 ALPK3 AMBRA1 AMD1 AMMECR1L AMOTL2 ANAPC2 ANAPC4 ANAPC7 ANKFY1 ANKRD11 ANKRD17 ANKRD44 ANKRD46 ANKRD52 ANKRD6 ANKS1A ANO6 ANTXR1 ANXA7 AOC2 AOPEP AP1S2 AP2A2 AP2B1 AP3D1 AP3S1 AP3S2 AP5Z1 APAF1 APBA1 APBB2 APIP APLP2 APPL2 APTX ARB2A ARCN1 AREL1 ARF1 ARFGAP1 ARFGEF2 ARHGAP12 ARHGAP21 ARHGAP26 ARHGAP5 ARHGAP8 ARHGEF10 ARHGEF10L ARHGEF28 ARHGEF3 ARID1A ARID3A ARID5B ARIH1 ARIH2 ARK2C ARL1 ARL15 ARL8A ARMC9 ARPIN-AP3S2 ARRDC1 ARVCF ASAH1 ASAP1 ASCC3 ASXL1 ASXL3 ATAD2B ATE1 ATF2 ATG2B ATG5 ATP13A3 ATP6V0A2 ATP6V0D1 ATP6V1A ATP8B2 ATRNL1 ATRX ATXN10 ATXN2L ATXN7L1 AVL9 AXIN1 B3GLCT B4GALT6 BACE1 BACH1 BAIAP2 BANP BASP1 BAZ1B BAZ2A BCAR1 BCL2L1 BCL9 BCL9L BCLAF1 BDNF BET1L BICC1 BICD1 BICRAL BIVM-ERCC5 BLTP3A BMP7 BMPR1A BMPR1B BOD1 BPTF BRAF BRD10 BRD4 BRD9 BRF1 BRI3 BTBD10 C12orf75 C1GALT1 C1orf198 C5orf24 CAAP1 CAB39 CACNA1H CACNA2D1 CACUL1 CALD1 CALM1 CALM3 CALU CAMK2D CAMSAP1 CAMSAP2 CAP1 CAP2 CAPN10 CAPN15 CAPN2 CAPN7 CAPRIN2 CAPZB CARHSP1 CARS2 CASK CAST CASZ1 CATSPERG CBFA2T2 CBFA2T3 CBFB CBR4 CCAR2 CCDC13 CCDC138 CCDC50 CCDC57 CCDC6 CCDC85C CCDC88A CCNC CCNL2 CCNT2 CCNY CCNYL1 CCR6 CCT3 CCT5 CD164 CD24 CD47 CD81 CDC16 CDC42 CDC42BPB CDC42SE1 CDH2 CDHR3 CDK10 CDK13 CDK16 CDK17 CDK5RAP2 CDK6 CDK8 CDKN1A CDO1 CDON CDYL CELF1 CELF2 CELSR1 CEP170 CEP43 CFAP251 CFDP1 CHD1 CHD1L CHD9 CHIC1 CHIC2 CHID1 CHST15 CIRBP CIZ1 CLASP1 CLCN6 CLCN7 CLK1 CLPTM1L CMC1 CMIP CMSS1 CMTM8 CMTR1 CNN3 CNNM2 CNOT2 CNOT6L CNOT8 COA1 COG3 COG5 COL11A1 COL18A1 COL1A1 COL4A1 COL4A2 COL5A1 COP1 COPG1 CORO1C COTL1 CPAP CPEB4 CPNE1 CPNE8 CPQ CRACD CRB2 CRIM1 CRISPLD1 CRNKL1 CSNK1D CSNK1G3 CSNK2A1 CSRP2 CSTPP1 CTBP1 CTBP2 CTDNEP1 CTDP1 CTNNA1 CTNNB1 CTNNBIP1 CTPS1 CTPS2 CTTN CUEDC1 CUL1 CUL4A CUX1 CXXC5 CYFIP1 CYFIP2 CYRIB CYTH1 D2HGDH DAB2 DAB2IP DAP3 DAPK3 DAZAP1 DCAF16 DCAF5 DCAF7 DCAKD DCDC2 DCLK2 DCP2 DCTN4 DDAH1 DDB2 DEAF1 DENND2B DENND4A DENND4B DENR DESI2 DET1 DGCR2 DGCR8 DGKB DGKH DHX32 DICER1 DIDO1 DIP2A DIP2B DIP2C DISC1 DLG2 DLG4 DLG5 DLGAP2 DLGAP4 DMTF1 DNAJA1 DNAJB6 DNAJC11 DNAJC13 DNAJC5 DNASE1 DOCK1 DOCK3 DOCK9 DOT1L DPH6 DPM1 DRAM1 DRAM2 DRC8 DSCAM DSTN DTNA DUSP16 DVL1 DYM DYNC1I2 DYNC2I1 DYNLRB1 DYNLT1 DYRK1A E2F3 E2F6 EBF4 ECHDC1 ECPAS EEF1D EFNB2 EFR3A EFTUD2 EGFR EHMT1 EIF2AK1 EIF2D EIF4G2 EIF4G3 EIF4H EIF5 EIPR1 ELAVL1 ELF1 ELL ELOA ELOVL5 ELP3 EMC2 EML4 ENOX2 ENTREP1 EP300 EPB41L2 EPB41L5 EPDR1 EPG5 EPN2 ERBIN ERC1 ERCC6 ERGIC1 ERI3 ERRFI1 ESCO1 ETAA1 ETF1 EVI5 EXD3 EXOC2 EXT1 EXTL3 EZH2 EZR FADS2 FAM114A2 FAM120B FAM169A FAM193A FAM204A FAM234A FAM53B FAN1 FANK1 FAT1 FAT3 FBRSL1 FBXL4 FBXL7 FBXO22 FBXO30 FBXO42 FBXW11 FBXW2 FBXW7 FBXW8 FCHO2 FCHSD2 FDFT1 FDPS FDXR FER FEZ2 FGD4 FGF2 FGFR1 FHIP2A FIG4 FLCN FLNB FMNL2 FNDC3B FOCAD FOXJ3 FOXK1 FOXK2 FOXN3 FOXO3 FOXP1 FOXP4 FRMD4A FRMD5 FRMD6 FRS2 FSCN1 FSD1L FSTL1 FTCD FUBP3 FXR1 FXR2 FXYD6 FXYD6-FXYD2 FYN GAB2 GALC GALNS GALNT10 GALNT13 GALNT16 GALNT17 GALNT2 GALNT3 GAPVD1 GARRE1 GAS6 GATAD1 GATAD2A GCN1 GCNA GET4 GFM2 GFPT1 GFRA1 GGA2 GGA3 GGNBP2 GJA1 GLIS3 GLRX3 GMDS GNA11 GNA13 GNAI1 GNAI2 GNAQ GNB1 GNB1L GOLGA1 GOLGA3 GOLGA4 GOLM1 GPBP1 GPC1 GPC4 GPCPD1 GPR173 GPRASP3 GPSM1 GREB1L GRIA3 GRIK2 GRK5 GRM7 GSE1 GSN GTF2B GUK1 HABP4 HACD3 HACE1 HADHB HAGH HCFC1 HDAC2 HDAC7 HDAC9 HECTD1 HECTD4 HECW2 HERC4 HIPK2 HLTF HMGCLL1 HMGCR HMGN3 HMGXB3 HNF1B HNRNPAB HNRNPH3 HNRNPL HNRNPM HNRNPR HOXA3 HPRT1 HS2ST1 HS3ST4 HS3ST5 HSD17B12 HSDL2 HSP90AB1 HSPA4 HSPG2 HTATSF1 HTT HUWE1 IARS1 IBTK IDH3G IFNAR2 IFNGR1 IFT172 IFT54 IFT74 IFT81 IGF1R IGF2BP2 IGF2BP3 IGF2R IGFBP7 IGSF11 IGSF9B IKBKB IL1RAPL1 ILF3 ILRUN INF2 INPP4A INPP5F INTS14 INTU IP6K2 IPPK IQCE IQCN ISG15 ITFG1 ITGA2 ITGAV ITGB1 ITM2B ITSN1 IVNS1ABP IWS1 JAG1 JAK1 JMJD1C KANSL2 KAT6A KAZN KCTD3 KDELR2 KDM4A KDM4B KHDRBS2 KHNYN KIAA0930 KIAA1217 KIF16B KIF5C KIFC3 KIRREL1 KIRREL3 KLHDC10 KLHDC4 KLHL23 KLHL7 KMT2E KMT5A KMT5B KPNA4 KPNA6 KPNB1 KRABD5 KRAS KRT8 KSR1 KTN1 KXD1 L3MBTL1 LAMB1 LAMC1 LAMTOR4 LARGE1 LARP1B LARP4B LCLAT1 LDLRAD3 LEPR LGR4 LIFR LIMCH1 LIMS1 LIN28B LIPG LMCD1 LMF1 LMNB2 LMO7 LONP2 LONRF1 LPCAT1 LPIN2 LPP LRBA LRCH1 LRCH2 LRCH3 LRIG3 LRP5 LRP8 LRPAP1 LRRC28 LRRFIP1 LTO1 LYG1 LYPLAL1 MACF1 MACIR MAD1L1 MAEA MAFK MAGI1 MAML1 MAML2 MAML3 MAN1B1 MAN2A1 MAP1B MAP2K1 MAP3K1 MAP3K13 MAP3K4 MAP4K4 MAP4K5 MAPK14 MAPK8IP3 MAPKAPK2 MARCHF6 MARK1 MAST4 MATCAP2 MAU2 MBD5 MBOAT2 MC1R MCC MCU MDK MEAF6 MED10 MED13L MED15 MED23 MED26 MED27 MEF2A MEGF6 MERTK MEST METRN METTL16 MFN2 MGAT4B MGAT5 MGMT MGRN1 MIB2 MICAL3 MICALL1 MICALL2 MICU3 MID1 MIDEAS MKRN2 MLLT1 MLXIP MMP16 MMP24OS MNAT1 MOB1A MOB1B MOB3A MON2 MORC3 MPHOSPH6 MPPED2 MPRIP MPV17 MPZL1 MRNIP MRPL23 MRPL3 MRPS11 MRPS28 MRPS6 MSL2 MTA1 MTERF3 MTMR1 MTMR3 MTPAP MTR MTX2 MVB12B MYH10 MYH9 MYL9 MYO1B MYO5B MYO6 MYO9A MYO9B MYOF MZF1 N4BP2L2 NAA20 NAA25 NAA40 NAA50 NABP1 NACC2 NAP1L1 NAP1L4 NAPA NAV2 NAV3 NAXD NBAS NBEAL1 NCALD NCBP1 NCBP3 NCK2 NCKAP1 NCOA1 NCOR2 NDE1 NDFIP2 NDST1 NDUFB2 NDUFB4 NDUFB8 NEBL NEDD9 NEK6 NF1 NFE2L1 NHS NINL NKAIN2 NKTR NLK NOL4L NOM1 NONO NPAS3 NR6A1 NRCAM NRDC NRDE2 NSMCE2 NSUN2 NT5DC1 NT5DC2 NTN1 NTNG1 NUAK1 NUAK2 NUMB NUP205 NUP54 NXF1 NXN OBSCN OLA1 OLFML2B OPA1 ORMDL1 OSBPL2 OSBPL3 OSBPL8 PABPC4 PACS1 PACS2 PACSIN2 PAIP2 PAK2 PAM PAM16 PAN3 PAPOLG PARD3 PARD3B PARP6 PARVA PATJ PAWR PBX1 PCCA PCDH7 PCDHA10 PCDHA11 PCDHA12 PCDHA9 PCDHGA10 PCDHGA11 PCDHGA12 PCDHGA4 PCDHGA8 PCDHGA9 PCDHGB2 PCDHGB4 PCDHGB6 PCDHGB7 PCDHGC3 PCGF3 PCMTD1 PCNP PCNT PCNX3 PDCD5 PDCD6 PDCD6IP PDE1C PDE7A PDE8A PDGFC PDLIM1 PDLIM5 PDS5B PDSS2 PDZRN3 PEX14 PFKFB3 PFKFB4 PFKP PGAP2 PGD PGGT1B PGRMC2 PGS1 PHACTR4 PHF2 PHF20 PHF21A PHF3 PHIP PHLPP1 PHRF1 PHYKPL PIAS1 PIAS2 PIEZO1 PIGG PIK3C2B PIK3C3 PIK3CA PIP4K2A PIP5K1C PIP5KL1 PISD PITPNA PITRM1 PKD2 PKIB PKM PKN2 PKNOX1 PLA2G4C PLCB1 PLCL2 PLD3 PLEC PLEKHA1 PLEKHA5 PLEKHG3 PLEKHG5 PLSCR1 PLXDC2 PLXNA1 PLXNA3 PLXNB2 PLXNC1 PLXND1 PMM2 PMS1 POFUT2 POGK POLK POM121C PON2 POR PPA2 PPID PPM1A PPM1L PPME1 PPP2R1A PPP2R5E PPP3CA PPP4R1 PPP4R2 PPP4R3B PPP5C PPP6R2 PPP6R3 PPWD1 PRAG1 PRDM2 PRDX6 PRH1 PRICKLE2 PRKCE PRKCZ PRKD1 PRKG1 PRMT1 PROM1 PRORP PROSER1 PRPF3 PRPF40A PRPF40B PRPF8 PRR4 PRRC2B PSAP PSD3 PSEN1 PSMB7 PSMD1 PSMD14 PSMD2 PSME4 PSMG4 PTBP1 PTBP3 PTCD3 PTCHD4 PTDSS2 PTEN PTK2 PTK7 PTOV1 PTPN9 PTPRA PTPRF PTPRJ PTPRK PTPRM PTS PTTG1IP PUF60 PUM3 PXDN PYROXD2 QKI QTMAN R3HCC1L R3HDM1 R3HDM2 RAB11B RAB11FIP2 RAB12 RAB14 RAB1A RAB2A RAB3GAP2 RAB3IP RAB40B RAB5A RAB7A RABEP1 RABGAP1L RAC1 RAD23B RAD51B RAI1 RAI14 RALA RALGAPA2 RALGAPB RALGPS1 RALGPS2 RALY RANBP10 RANBP3 RAP1A RAP1B RAP1GDS1 RAPGEF2 RARA RASAL2 RASSF8 RBBP5 RBM12 RBM20 RBM26 RBM39 RBM6 RBMS1 RBMS2 RBMS3 RBMX RBPJ RBPMS RC3H2 RCAN1 RCC1 RCN2 REEP3 RER1 REV3L REXO1 RFTN1 RGL1 RGMA RGS12 RGS20 RHBDL3 RHEB RICTOR RILPL1 RMND5B RND3 RNF126 RNF14 RNF145 RNF146 RNF152 RNF19A RNF2 RNF213 RNF216 RNF38 RNF7 RNPS1 ROBO1 ROCK1 RPAP2 RPH3AL RPL11 RPL37A RPL5 RPS12 RPS19 RPS3A RPS6KA3 RPTOR RRAGB RRAS2 RRP1 RSBN1L RSPRY1 RUFY1 RUFY3 RXRA RYBP RYK SACM1L SAFB SAFB2 SAMD4A SAMTOR SAT1 SBF1 SBNO2 SCAF8 SCAMP4 SCART1 SCCPDH SCFD2 SCHIP1 SCLT1 SCMH1 SCYL2 SDC2 SDCCAG8 SDHAF2 SDHC SDK1 SEC23A SEC23B SEC24D SEC31B SECISBP2 SEL1L SEMA3C SEMA4D SEMA6A SENP5 SEPTIN11 SERAC1 SERGEF SETD3 SFSWAP SFXN5 SGTA SH3BGRL SH3BP4 SH3GL3 SH3PXD2A SH3PXD2B SHANK2 SHB SHC2 SIPA1 SKAP2 SKI SKP1 SLAIN2 SLBP SLC12A4 SLC12A7 SLC20A1 SLC22A23 SLC25A22 SLC25A36 SLC25A46 SLC26A11 SLC30A6 SLC30A9 SLC35D1 SLC36A4 SLC37A1 SLC37A3 SLC38A10 SLC38A2 SLC39A10 SLC45A4 SLC7A1 SMAD1 SMAD3 SMARCA1 SMARCA5 SMARCB1 SMC5 SMC6 SMOC2 SNAP47 SNCAIP SNRNP70 SNX13 SNX29 SNX8 SP3 SPAG9 SPART SPATS2L SPECC1 SPG7 SPIN1 SPMIP6 SPPL2A SPSB1 SPSB4 SREBF2 SREK1 SRGAP1 SRP9 SRPK2 SRRM1 SRSF1 SRSF4 SS18 SSBP1 SSBP2 SSU72 ST3GAL2 ST6GAL1 ST7 ST7L STAG1 STAM STAM2 STAT3 STAU2 STK11 STK24 STK25 STK38L STK40 STMN1 STX18 STX7 STX8 STXBP5 SUCLG1 SUCLG2 SUCO SUDS3 SULF1 SULF2 SULT4A1 SUPT20H SUPT3H SVIL SYNCRIP SYNE1 SYT1 SZT2 TAF1 TAF11 TAGLN TANC1 TANK TAOK2 TAS2R14 TASOR2 TBC1D14 TBC1D22A TBC1D5 TBC1D7 TBCA TBCD TBCK TBK1 TBL1XR1 TCEA1 TCEA2 TCF25 TDG TDP1 TEAD1 TENT4A TET1 TET2 TEX22 TFDP1 TFDP2 TFG TGFB2 THOC2 THOC6 THRAP3 TIAM1 TIMP2 TIPRL TJP1 TLE1 TLK1 TM2D3 TM7SF3 TM9SF3 TM9SF4 TMCC1 TMEFF1 TMEM120B TMEM123 TMEM131 TMEM132B TMEM135 TMEM14B TMEM178B TMEM181 TMEM184B TMEM230 TMEM237 TMEM260 TMEM263 TMEM33 TMEM50B TMEM64 TMEM87A TMTC1 TNFRSF10B TNFRSF1A TNIK TNS3 TOLLIP TOM1L2 TOMM20 TP53BP2 TPP2 TRAF3 TRAF4 TRAP1 TRAPPC8 TRIM28 TRIM8 TRIO TRIT1 TRPC4AP TRRAP TSC22D1 TSEN15 TSEN2 TSKU TSNARE1 TSPAN11 TSPAN4 TSPAN5 TSPAN9 TSTD2 TTC17 TTC19 TTC39C TTC8 TTLL1 TTLL5 TTLL9 TTYH3 TVP23C-CDRT4 TXNIP TXNL1 TYSND1 U2AF2 U2SURP UACA UBA6 UBAP1L UBAP2 UBASH3B UBE2A UBE2D1 UBE2H UBE2J2 UBE2Q2 UBE2Z UBL3 UBN1 UBN2 UBP1 UBQLN1 UBR1 UBR2 UBR4 UBTD1 UBXN2A UGGT1 UGGT2 UGP2 UHRF2 UIMC1 ULK1 UMAD1 UNC5D UNK UPF1 UQCC1 UQCRC2 USP10 USP11 USP15 USP22 USP25 USP31 USP35 USP53 USP7 USP8 USP9X USP9Y USPL1 UTP6 UTRN UVSSA UXS1 VANGL2 VAPA VASH1 VAV2 VCP VCPKMT VDAC1 VEGFA VGLL4 VIM VOPP1 VPS13C VPS26C VPS29 VPS37B VPS37C VPS53 VPS54 VPS8 VTI1A WAC WAPL WASF2 WBP1L WDFY3 WDR45B WDR5 WDR70 WIPF1 WRNIP1 WSB1 WWC2 WWP2 XKR6 XPC XRCC5 XYLT1 XYLT2 YAF2 YBX1 YEATS2 YJEFN3 YLPM1 YTHDC1 YTHDC2 YWHAE YY1 ZBED1 ZBED5 ZBTB20 ZBTB46 ZBTB7A ZCCHC7 ZDHHC1 ZDHHC11 ZDHHC14 ZDHHC17 ZDHHC7 ZDHHC8 ZEB2 ZFHX3 ZFHX4 ZFP30 ZFTRAF1 ZFYVE1 ZFYVE16 ZFYVE21 ZMIZ2 ZMYM4 ZMYND11 ZNF133 ZNF224 ZNF235 ZNF24 ZNF251 ZNF280D ZNF316 ZNF337 ZNF33B ZNF384 ZNF407 ZNF512 ZNF516 ZNF518A ZNF519 ZNF559 ZNF559-ZNF177 ZNF592 ZNF623 ZNF638 ZNF691 ZNF740 ZNF746 ZNF778 ZNF787 ZNF827 ZNF875 ZNF888 ZNHIT6 ZNRF3 ZRANB2 ZSCAN25 ZYX ZZZ3
Column: 41420_2023_1340_MOESM3_ESM.xlsx-Foglio1-Unnamed_2
Caption: translocation at a p-value < 0.05, identified 136 common targets (Fig. 1A) (Supplementary Table **S1**)  Supplementary Table S1

Genes (1126): ABCC1 ABCC5 ABHD17B ABHD18 ABHD2 ABI1 ABL2 ACER2 ACLY ACSL3 ACTN1 ACTN4 ACTR1B ACTR2 ADAM10 ADAM17 ADAM9 ADARB1 ADD3 ADGRL1 ADGRL2 ADNP ADSS2 AEN AFDN AFF4 AGAP1 AGRN AHDC1 AHRR AKAP12 AKAP8 AKIRIN1 AKT1 ALCAM ALG13 ALG9 AMBRA1 AMD1 AMMECR1L AMOTL2 ANAPC7 ANKRD11 ANKRD17 ANKRD46 ANKRD52 ANKS1A ANO6 ANTXR1 ANXA7 AP1S2 AP2B1 AP3D1 AP3S1 AP3S2 AP5Z1 APAF1 APBA1 APBB2 APLP2 APTX ARB2A ARCN1 AREL1 ARF1 ARFGAP1 ARFGEF2 ARHGAP12 ARHGAP21 ARHGAP26 ARHGAP5 ARHGEF10L ARHGEF3 ARID1A ARID3A ARID5B ARIH1 ARIH2 ARK2C ARL1 ARL15 ARL8A ARPIN-AP3S2 ARVCF ASAH1 ASAP1 ASCC3 ASXL1 ASXL3 ATAD2B ATE1 ATF2 ATG2B ATG5 ATP13A3 ATP6V1A ATP8B2 ATRNL1 ATRX ATXN10 ATXN2L AVL9 AXIN1 B3GLCT B4GALT6 BACE1 BACH1 BASP1 BAZ1B BAZ2A BCAR1 BCL2L1 BCL9 BCL9L BCLAF1 BET1L BICC1 BICD1 BIVM-ERCC5 BLTP3A BMP7 BMPR1A BMPR1B BOD1 BPTF BRAF BRD4 BRI3 BTBD10 C12orf75 C1GALT1 C1orf198 C5orf24 CAAP1 CAB39 CACNA1H CACUL1 CALD1 CALM1 CALM3 CALU CAMK2D CAMSAP1 CAMSAP2 CAP1 CAP2 CAPN2 CAPN7 CAPRIN2 CAPZB CARHSP1 CASK CAST CASZ1 CBFA2T2 CBFB CBR4 CCAR2 CCDC50 CCDC6 CCDC85C CCDC88A CCNC CCNL2 CCNT2 CCNY CCNYL1 CCR6 CCT3 CCT5 CD164 CD24 CD47 CD81 CDC42 CDC42BPB CDC42SE1 CDH2 CDHR3 CDK13 CDK16 CDK17 CDK6 CDK8 CDKN1A CDO1 CDON CDYL CELF1 CELF2 CELSR1 CEP170 CEP43 CFDP1 CHD1 CHD9 CHIC1 CHIC2 CHST15 CIRBP CLASP1 CLCN6 CLK1 CLPTM1L CMIP CMTM8 CNN3 CNNM2 CNOT6L CNOT8 COA1 COG3 COL11A1 COL18A1 COL1A1 COL4A1 COL5A1 COP1 COPG1 CORO1C COTL1 CPEB4 CPNE1 CPNE8 CRACD CRB2 CRIM1 CRISPLD1 CSNK1D CSNK1G3 CSNK2A1 CTBP1 CTBP2 CTDNEP1 CTNNA1 CTNNB1 CTNNBIP1 CTTN CUEDC1 CUL4A CUX1 CXXC5 CYFIP1 CYFIP2 CYRIB CYTH1 DAB2 DAB2IP DAP3 DAPK3 DAZAP1 DCAF16 DCAF5 DCAF7 DCAKD DCDC2 DCP2 DCTN4 DDAH1 DEAF1 DENND4B DENR DESI2 DGCR2 DGCR8 DGKH DHX32 DICER1 DIP2A DIP2B DIP2C DLG4 DLG5 DLGAP4 DMTF1 DNAJA1 DNAJB6 DNAJC11 DNAJC5 DOCK1 DOT1L DPM1 DRAM1 DRAM2 DSTN DTNA DUSP16 DYM DYNC1I2 DYNLRB1 DYNLT1 DYRK1A E2F3 E2F6 ECHDC1 EFNB2 EFTUD2 EGFR EIF2AK1 EIF4G2 EIF4G3 EIF4H EIF5 ELAVL1 ELF1 ELOA ELOVL5 ELP3 EMC2 EML4 ENOX2 EP300 EPB41L2 EPB41L5 EPDR1 EPG5 EPN2 ERBIN ERC1 ERCC6 ERGIC1 ERRFI1 ESCO1 ETF1 EVI5 EXOC2 EXT1 EXTL3 EZR FADS2 FAM114A2 FAM120B FAM169A FAM204A FAM234A FAM53B FAT1 FAT3 FBRSL1 FBXL4 FBXO22 FBXO30 FBXO42 FBXW11 FBXW2 FBXW7 FCHSD2 FDFT1 FDPS FDXR FER FEZ2 FGD4 FGF2 FGFR1 FHIP2A FLCN FLNB FMNL2 FNDC3B FOXJ3 FOXK1 FOXK2 FOXN3 FOXO3 FOXP1 FRMD4A FRMD6 FRS2 FSCN1 FSTL1 FUBP3 FXR1 FXR2 FXYD6 FXYD6-FXYD2 FYN GAB2 GALC GALNT10 GALNT13 GALNT16 GALNT2 GALNT3 GAPVD1 GARRE1 GATAD1 GATAD2A GCN1 GET4 GFPT1 GFRA1 GGA2 GGNBP2 GJA1 GNA11 GNA13 GNAI1 GNAI2 GNAQ GNB1 GNB1L GOLGA1 GOLGA3 GOLGA4 GOLM1 GPBP1 GPC1 GPC4 GPCPD1 GPR173 GPRASP3 GPSM1 GREB1L GRK5 GSE1 GTF2B HABP4 HACD3 HAGH HCFC1 HDAC2 HDAC7 HDAC9 HECTD1 HECTD4 HECW2 HIPK2 HLTF HMGCR HMGXB3 HNRNPAB HNRNPH3 HNRNPL HNRNPM HNRNPR HOXA3 HS2ST1 HSD17B12 HSP90AB1 HSPA4 HTATSF1 HTT HUWE1 IBTK IFNGR1 IGF1R IGF2BP2 IGF2BP3 IGF2R IGFBP7 IGSF9B ILF3 ILRUN INPP4A INPP5F INTS14 INTU IP6K2 IPPK ITFG1 ITGA2 ITGAV ITGB1 ITM2B ITSN1 IVNS1ABP JAG1 JAK1 JMJD1C KAT6A KCTD3 KDELR2 KDM4A KDM4B KHNYN KIAA0930 KIAA1217 KIF5C KIFC3 KIRREL1 KLHDC10 KLHDC4 KLHL23 KLHL7 KMT2E KMT5A KMT5B KPNA4 KPNA6 KPNB1 KRAS KRT8 KTN1 KXD1 LAMC1 LAMTOR4 LARGE1 LARP1B LARP4B LCLAT1 LDLRAD3 LEPR LGR4 LIFR LIMS1 LIN28B LIPG LMCD1 LMNB2 LMO7 LONP2 LONRF1 LPCAT1 LPIN2 LPP LRBA LRCH1 LRCH2 LRIG3 LRP5 LRP8 LRPAP1 LRRFIP1 LTO1 MACF1 MACIR MAEA MAFK MAGI1 MAML1 MAML2 MAML3 MAP1B MAP2K1 MAP3K1 MAP3K13 MAP4K4 MAP4K5 MAPK14 MAPKAPK2 MARCHF6 MARK1 MATCAP2 MAU2 MBOAT2 MCU MEAF6 MED10 MED13L MED15 MED23 MED27 MEF2A MEST METTL16 MFN2 MGAT4B MGAT5 MGRN1 MICAL3 MICALL1 MID1 MIDEAS MKRN2 MLLT1 MLXIP MMP16 MOB1A MOB1B MOB3A MORC3 MPHOSPH6 MPPED2 MPRIP MPZL1 MRPS6 MSL2 MTA1 MTMR1 MTMR3 MTPAP MTR MTX2 MVB12B MYH10 MYH9 MYO1B MYO6 MYO9A MYO9B MYOF N4BP2L2 NAA20 NAA25 NAA40 NAA50 NACC2 NAP1L4 NAPA NAV2 NAXD NCALD NCBP1 NCBP3 NCK2 NCKAP1 NCOA1 NCOR2 NDE1 NDFIP2 NDST1 NEBL NEDD9 NEK6 NF1 NFE2L1 NHS NINL NKTR NLK NOL4L NOM1 NONO NR6A1 NRCAM NSUN2 NTN1 NUAK1 NUAK2 NUMB NXN OLA1 OLFML2B OPA1 ORMDL1 OSBPL2 OSBPL8 PABPC4 PACS1 PACSIN2 PAIP2 PAK2 PAM PAN3 PARVA PAWR PBX1 PCDH7 PCDHA10 PCDHA11 PCDHA12 PCDHA9 PCDHGA10 PCDHGA12 PCDHGA4 PCDHGA8 PCDHGA9 PCDHGB2 PCDHGB4 PCDHGB6 PCDHGB7 PCDHGC3 PCGF3 PCMTD1 PCNP PDCD6 PDCD6IP PDE1C PDE7A PDGFC PDLIM1 PDLIM5 PDS5B PFKFB3 PFKFB4 PGD PGGT1B PGRMC2 PGS1 PHACTR4 PHF2 PHF20 PHF21A PHF3 PHIP PHRF1 PIAS1 PIK3C2B PIK3CA PIP4K2A PISD PITPNA PKD2 PKIB PKN2 PKNOX1 PLD3 PLEC PLEKHA1 PLEKHG3 PLXDC2 PLXNA1 PLXNB2 PLXNC1 PLXND1 POFUT2 POGK POLK POM121C PON2 POR PPA2 PPID PPM1A PPM1L PPP2R1A PPP2R5E PPP3CA PPP4R1 PPP4R2 PPP4R3B PPP5C PPP6R3 PPWD1 PRDM2 PRDX6 PRICKLE2 PRKCE PRMT1 PROM1 PRORP PROSER1 PRPF40A PRPF8 PRRC2B PSAP PSD3 PSEN1 PSMD14 PSMD2 PSME4 PTBP1 PTBP3 PTCD3 PTCHD4 PTEN PTK2 PTK7 PTOV1 PTPN9 PTPRA PTPRF PTPRJ PTPRK PTS PTTG1IP PUF60 PUM3 PXDN QKI R3HCC1L RAB11B RAB11FIP2 RAB12 RAB1A RAB2A RAB3GAP2 RAB3IP RAB40B RAB5A RAB7A RABEP1 RABGAP1L RAC1 RAD23B RAI1 RAI14 RALA RALGAPB RALGPS2 RALY RAP1A RAP1B RAPGEF2 RARA RASAL2 RASSF8 RBBP5 RBM12 RBM26 RBM39 RBM6 RBMS1 RBMS2 RBMS3 RBMX RBPJ RBPMS RC3H2 RCAN1 RCC1 RCN2 REEP3 RER1 REV3L RFTN1 RGL1 RGMA RHEB RICTOR RMND5B RND3 RNF14 RNF145 RNF146 RNF152 RNF19A RNF2 RNF38 RNF7 RNPS1 ROBO1 ROCK1 RPS6KA3 RPTOR RRAS2 RSBN1L RSPRY1 RUFY3 RYBP RYK SACM1L SAFB SAMD4A SAMTOR SAT1 SBF1 SBNO2 SCAF8 SCAMP4 SCHIP1 SCYL2 SDC2 SDHAF2 SDHC SDK1 SEC23A SEC24D SECISBP2 SEL1L SEMA3C SEMA4D SEMA6A SENP5 SEPTIN11 SERAC1 SETD3 SGTA SH3BGRL SH3BP4 SH3PXD2A SH3PXD2B SHANK2 SHC2 SKAP2 SKI SKP1 SLAIN2 SLBP SLC12A7 SLC20A1 SLC22A23 SLC25A22 SLC25A36 SLC25A46 SLC26A11 SLC30A6 SLC30A9 SLC35D1 SLC37A3 SLC38A2 SLC39A10 SLC45A4 SLC7A1 SMAD3 SMARCA1 SMARCA5 SMARCB1 SMC5 SMOC2 SNRNP70 SNX13 SNX29 SNX8 SP3 SPAG9 SPART SPG7 SPIN1 SPPL2A SPSB1 SREBF2 SREK1 SRGAP1 SRP9 SRPK2 SRRM1 SRSF1 SRSF4 SS18 SSBP2 ST3GAL2 ST6GAL1 STAG1 STAM2 STAT3 STAU2 STK11 STK24 STK25 STK38L STK40 STMN1 STX7 STXBP5 SUCLG2 SUCO SUDS3 SULF1 SULF2 SULT4A1 SUPT20H SVIL SYNCRIP SYNE1 SYT1 TAF1 TAF11 TAGLN TANC1 TAOK2 TASOR2 TBC1D14 TBC1D5 TBCA TBK1 TBL1XR1 TCEA1 TCEA2 TCF25 TDG TEAD1 TENT4A TET1 TET2 TFDP1 TFG TGFB2 THRAP3 TIMP2 TIPRL TJP1 TLE1 TLK1 TM2D3 TM7SF3 TM9SF3 TM9SF4 TMCC1 TMEFF1 TMEM120B TMEM123 TMEM135 TMEM178B TMEM181 TMEM184B TMEM230 TMEM237 TMEM263 TMEM33 TMEM50B TMEM64 TMEM87A TMTC1 TNFRSF10B TNFRSF1A TNIK TNS3 TOLLIP TOMM20 TP53BP2 TPP2 TRAF3 TRAF4 TRIM28 TRIM8 TRIO TRPC4AP TRRAP TSC22D1 TSEN15 TSKU TSPAN5 TSPAN9 TSTD2 TTC19 TTYH3 TVP23C-CDRT4 TXNIP TXNL1 U2AF2 UACA UBA6 UBAP2 UBASH3B UBE2A UBE2D1 UBE2H UBE2Q2 UBE2Z UBL3 UBN1 UBN2 UBP1 UBQLN1 UBR1 UBR4 UBXN2A UGGT1 UGP2 UHRF2 ULK1 UNC5D UPF1 UQCC1 UQCRC2 USP10 USP15 USP22 USP31 USP53 USP7 USP9X USP9Y USPL1 UTRN UXS1 VANGL2 VASH1 VAV2 VCP VCPKMT VDAC1 VEGFA VGLL4 VIM VOPP1 VPS13C VPS26C VPS29 VPS37B VPS37C VPS53 VPS54 VPS8 VTI1A WAC WAPL WASF2 WBP1L WDFY3 WDR45B WDR5 WDR70 WIPF1 WRNIP1 WSB1 WWC2 WWP2 XPC XRCC5 XYLT1 YAF2 YBX1 YEATS2 YLPM1 YTHDC1 YWHAE YY1 ZBED1 ZBED5 ZBTB20 ZBTB46 ZBTB7A ZDHHC17 ZDHHC7 ZFHX3 ZFHX4 ZFP30 ZFYVE1 ZFYVE16 ZFYVE21 ZMYM4 ZMYND11 ZNF224 ZNF24 ZNF316 ZNF33B ZNF384 ZNF512 ZNF516 ZNF518A ZNF592 ZNF623 ZNF638 ZNF740 ZNF746 ZNF778 ZNF827 ZNF875 ZNHIT6 ZNRF3 ZRANB2 ZYX ZZZ3
Column: 41420_2023_1340_MOESM3_ESM.xlsx-Foglio1-Unnamed_7
Caption: translocation at a p-value < 0.05, identified 136 common targets (Fig. 1A) (Supplementary Table **S1**)  Supplementary Table S1

Genes (827): AAK1 ABCA2 ABCA3 ABCG1 ABR ACLY ACO2 ACTB ADAP1 ADARB1 ADCY1 ADCY5 ADD1 ADGRB1 ADGRB2 ADGRL1 ADGRL3 ADNP AFF3 AFF4 AGAP1 AGAP2 AGAP3 AGO1 AGO2 AGPAT3 AGRN AGTPBP1 AHDC1 AKAP6 AKAP9 AKT3 ALDOA ALDOC ALS2 AMPH ANAPC1 ANK1 ANK2 ANK3 ANKRD11 ANKRD17 ANKRD52 AP1B1 AP2A1 AP2A2 AP2B1 AP3D1 APBA1 APBB1 APC APC2 APLP1 APOE APP ARAP2 AREL1 ARF3 ARFGEF1 ARFGEF3 ARHGAP20 ARHGAP21 ARHGAP23 ARHGAP32 ARHGAP33 ARHGAP35 ARHGAP44 ARHGEF11 ARHGEF12 ARHGEF17 ARHGEF2 ARHGEF4 ARHGEF7 ARID1A ARID1B ARID2 ARNT2 ARPP21 ARRB1 ARVCF ASH1L ASIC2 ASPNAT ATF7IP ATG2A ATG2B ATG9A ATMIN ATN1 ATP13A2 ATP1A1 ATP1A2 ATP1A3 ATP1B1 ATP2A2 ATP2B2 ATP2B4 ATP5F1A ATP5F1B ATP6V0A1 ATP6V0D1 ATP6V1B2 ATP9A ATXN1 AUTS2 B3GAT1 BAG6 BAP1 BAZ2A BCAN BCL9L BCR BIRC6 BLTP1 BLTP2 BLTP3B BMPR2 BPTF BRD4 BRINP2 BRSK1 BRSK2 BSN C2CD2L CABIN1 CACNA1A CACNA1B CACNA1E CACNA1G CACNA1I CACNB1 CACNB3 CADPS CALM1 CALM3 CAMK2A CAMK2B CAMK2N1 CAMKK2 CAMSAP1 CAMSAP2 CAMTA1 CAMTA2 CAND1 CASKIN1 CBX6 CCSER2 CDC42BPA CDC42BPB CDK16 CDK17 CDK5R1 CDK5R2 CDKL5 CELF5 CELSR2 CELSR3 CEP170B CHD3 CHD4 CHD5 CHD6 CHD8 CHN1 CHN2 CHST2 CIC CIT CKAP5 CKB CLASP1 CLASP2 CLCN3 CLEC16A CLIP3 CLSTN1 CLTC CNP COBL COPG1 CPE CPLX1 CPLX2 CPT1C CREBBP CRMP1 CRTC1 CTBP1 CTNNB1 CTNND2 CUL9 CUX1 CUX2 CYFIP2 DAB2IP DAGLA DAPK1 DCAF6 DCLK1 DCTN1 DDN DDX24 DENND5A DGCR2 DGKZ DHX30 DICER1 DIDO1 DIP2A DIP2B DIP2C DIRAS2 DISP2 DLC1 DLG2 DLG4 DLG5 DLGAP1 DLGAP2 DLGAP3 DLGAP4 DMTN DMWD DMXL2 DNAJC6 DNM1 DOCK3 DOCK4 DOCK9 DOP1A DOP1B DOT1L DPP8 DPYSL2 DSCAM DSCAML1 DST DTNA DTX1 DUSP8 DYNC1H1 EEF1A2 EEF2 EGR1 EHMT1 EHMT2 EIF4G1 EIF4G2 EIF4G3 ELFN2 ELMO2 EMC1 EML2 ENC1 EP300 EP400 EPB41L1 EPHA4 EPN1 EXTL3 FAM120A FAM171B FAM91A1 FASN FAT1 FAT2 FAT3 FAT4 FBXL16 FBXL19 FBXO41 FCHO1 FHIP1B FKBP8 FOXK2 FOXO3 FRMPD4 FRY FSCN1 FYN GABBR1 GABBR2 GARNL3 GAS7 GBF1 GCN1 GIT1 GLUL GNAL GNAO1 GNAS GNAZ GNB1 GPAM GPM6A GPR158 GPR162 GPRIN1 GRAMD1B GRIK3 GRIK5 GRIN1 GRIN2A GRIN2B GRK2 GRM4 GRM5 GSK3B GTF3C1 GTF3C2 HCFC1 HCN2 HDAC4 HDAC5 HDLBP HEATR5B HERC1 HERC2 HIPK1 HIPK2 HIPK3 HIVEP1 HIVEP2 HIVEP3 HK1 HMGXB3 HNRNPUL1 HSP90AB1 HTT HUWE1 ICE1 IDS IGSF9B INPP4A INTS1 IPO13 IPO4 IPO5 IQSEC2 IQSEC3 IRS2 ITPR1 ITSN1 JAK1 JPH3 JPH4 KALRN KAT6A KCNA2 KCNB1 KCNC3 KCND2 KCNH1 KCNH3 KCNH7 KCNMA1 KCNQ2 KCNQ3 KCNT1 KDM4B KDM5C KDM6B KIF1A KIF1B KIF21A KIF21B KIF3C KIF5A KIF5C KIFC2 KLC1 KLHL22 KMT2A KMT2C KMT2E KNDC1 LARGE1 LARS2 LHFPL4 LINGO1 LLGL1 LMTK1 LMTK2 LMTK3 LPIN2 LRP1 LRP3 LRP8 LRRC41 LRRC4B LRRC7 LRRC8B LRRN2 LYNX1 LZTS3 MACF1 MADD MAGED1 MAGI2 MAN2A2 MAP1A MAP1B MAP2 MAP3K12 MAP4 MAP4K4 MAP7D1 MAPK1 MAPK4 MAPK8IP1 MAPK8IP3 MAPKBP1 MARF1 MAST1 MAST2 MAST4 MAZ MBD5 MBP MED13 MED13L MED14 MED16 MEF2D MFHAS1 MGAT5B MIB1 MICAL2 MINK1 MMP24 MON2 MPRIP MRTFB MTCL1 MTMR4 MTOR MTSS2 MYCBP2 MYH10 MYO10 MYO16 MYO18A MYO5A MYT1L NACAD NAV1 NAV2 NAV3 NBEA NCAM1 NCAN NCDN NCKAP1 NCOA1 NCOA2 NCOA6 NCOR1 NCOR2 NCS1 NDRG2 NDRG4 NDST1 NEDD4 NEURL1 NEURL4 NF1 NFIC NFIX NGEF NHSL1 NISCH NLGN2 NLGN3 NOMO1 NPAS2 NPTXR NR2F1 NRGN NRIP1 NRXN1 NRXN2 NRXN3 NSD1 NSF NSMF NTRK2 NTRK3 NUP98 NWD1 OGDH OLFM1 OXR1 PACS1 PACS2 PAK6 PCDH1 PCDH10 PCDH7 PCDH9 PCDHA4 PCDHAC2 PCDHGA12 PCDHGC3 PCLO PCNX1 PCNX2 PCNX3 PDE2A PDE4B PDE4DIP PDE8B PDS5B PDZD2 PDZD8 PEG3 PER1 PFKM PGM2L1 PHACTR1 PHF12 PHF20 PHLDB1 PHYHIP PI4KA PIGQ PIKFYVE PINK1 PIP5K1C PITPNM1 PITPNM2 PJA2 PKD1 PKP4 PLCB1 PLCH2 PLD3 PLEC PLP1 PLPPR4 PLXNA1 PLXNA2 PLXNA4 PLXNB1 PLXND1 POLR2A PPARGC1A PPFIA3 PPM1E PPP1R37 PPP1R9B PPP2R1A PPP2R2C PPP2R5B PPP3CA PPP6R1 PPP6R2 PREX1 PREX2 PRICKLE2 PRKACB PRKCB PRKCE PRKCG PRPF8 PRR12 PRRC2A PRRC2B PRRC2C PSAP PSD PTCH1 PTEN PTK2 PTK2B PTPN11 PTPN5 PTPRD PTPRF PTPRG PTPRJ PTPRN2 PTPRS PTPRT PUM1 PUM2 QKI R3HDM1 R3HDM2 RALGAPA1 RALGAPB RALGDS RAP1GAP RAP1GAP2 RAPGEF1 RAPGEF2 RAPGEF4 RAPGEFL1 RASGRF1 RASGRP1 RC3H1 RC3H2 RELN RERE REV3L RGS7BP RHOB RHOBTB2 RIMBP2 RIPOR1 RPH3A RPRD2 RPTOR RTN1 RTN3 RTN4 RTN4R RUBCN RUSC1 RUSC2 RYR2 SALL2 SAMD4B SAP130 SASH1 SBF1 SCAF1 SCAP SCD5 SCN2A SCN8A SEC14L1 SEC16A SEC23A SECISBP2L SEPTIN3 SEPTIN5 SETD5 SETX SEZ6L2 SGIP1 SGSM2 SH3BP4 SHANK1 SHANK2 SHANK3 SIPA1L1 SIPA1L2 SIPA1L3 SKI SLC12A5 SLC12A6 SLC17A7 SLC1A2 SLC22A17 SLC24A2 SLC25A23 SLC4A3 SLC4A4 SLC4A8 SLC6A1 SLC6A17 SLC8A1 SLC8A2 SLITRK5 SMARCA2 SMARCA4 SMARCC2 SMG1 SMPD3 SNAP25 SNAP91 SNPH SOBP SON SORBS2 SORL1 SORT1 SPAG9 SPARCL1 SPEG SPEN SPHKAP SPIRE1 SPRED1 SPRN SPTAN1 SPTB SPTBN1 SPTBN2 SRCIN1 SREBF2 SRGAP3 SRRM2 STK25 STOX2 STRN4 STXBP1 STXBP5 SUPT6H SV2A SV2B SYMPK SYN1 SYNE1 SYNGAP1 SYNGR1 SYNJ1 SYNPO SYT1 SYT7 TANC2 TAOK1 TAOK2 TBC1D9 TBC1D9B TCAF1 TCF20 TCF25 TCF4 TEF TENM2 TENM4 THRA TIAM1 TLE3 TLN2 TMEM132A TMEM151A TMEM151B TMEM63B TMEM8B TMOD2 TNIK TNK2 TNKS TNPO2 TNRC18 TNRC6B TNS3 TOGARAM1 TPPP TRAK1 TRAK2 TRAPPC10 TRIL TRIM2 TRIM3 TRIM32 TRIM37 TRIM9 TRIO TRIP12 TRO TRPC4AP TRPM3 TRRAP TSC2 TSC22D1 TSHZ1 TSPAN7 TSPOAP1 TSPYL4 TTBK1 TTBK2 TTC3 TTC7B TTLL7 TTYH1 TTYH3 TUBB3 TULP4 UBA1 UBAP2L UBE2O UBE3B UBE3C UBQLN1 UBQLN2 UBR3 UBR5 ULK1 ULK2 UNC13A UNC13C UNC5A UQCRC1 USF3 USP22 USP32 USP34 USP5 USP9X VAMP2 VPS13D VPS41 WASF1 WDFY3 WDR13 WDR6 WNK1 WNK2 WWC1 XPO6 XPO7 YWHAG ZBTB18 ZC3H4 ZC3H7B ZCCHC14 ZEB2 ZER1 ZFHX2 ZFR ZFYVE1 ZHX3 ZMIZ1 ZMIZ2 ZNF106 ZNF365 ZNF462 ZNF521 ZNF536 ZNF704 ZNF827 ZNFX1 ZSWIM8 ZYG11B
Column: 41420_2023_1340_MOESM3_ESM.xlsx-Foglio1-Unnamed_9
Caption: translocation at a p-value < 0.05, identified 136 common targets (Fig. 1A) (Supplementary Table **S1**)  Supplementary Table S1

Genes (136): ACLY ADARB1 ADGRL1 ADNP AFF4 AGAP1 AGRN AHDC1 ANKRD11 ANKRD17 ANKRD52 AP2B1 AP3D1 APBA1 ARHGAP21 ARID1A ARVCF ATG2B BAZ2A BCL9L BPTF BRD4 CALM1 CALM3 CAMSAP1 CDC42BPB CDK16 CDK17 CLASP1 CTBP1 CTNNB1 CUX1 CYFIP2 DAB2IP DGCR2 DICER1 DIP2A DIP2B DIP2C DLG4 DLG5 DLGAP4 DOT1L DTNA EIF4G2 EIF4G3 EP300 EXTL3 FAT1 FAT3 FOXK2 FOXO3 FSCN1 FYN GCN1 GNB1 HCFC1 HIPK2 HMGXB3 HSP90AB1 HTT HUWE1 IGSF9B INPP4A ITSN1 JAK1 KDM4B KIF5C LARGE1 LPIN2 LRP8 MACF1 MAP1B MAP4K4 MED13L MPRIP MYH10 NAV2 NCKAP1 NCOA1 NCOR2 NDST1 NF1 PACS1 PCDH7 PCDHGA12 PCDHGC3 PDS5B PHF20 PLD3 PLEC PLXNA1 PLXND1 PPP2R1A PPP3CA PRICKLE2 PRKCE PRPF8 PSAP PTEN PTK2 PTPRF PTPRJ QKI RALGAPB RAPGEF2 RC3H2 REV3L RPTOR SBF1 SEC23A SH3BP4 SHANK2 SKI SPAG9 SREBF2 STK25 STXBP5 SYNE1 SYT1 TAOK2 TCF25 TNIK TNS3 TRIO TRPC4AP TRRAP TSC22D1 TTYH3 UBQLN1 ULK1 USP22 USP9X WDFY3 ZFYVE1 ZNF827
Column: 41420_2023_1340_MOESM3_ESM.xlsx-Foglio1-Unnamed_11
Caption: translocation at a p-value < 0.05, identified 136 common targets (Fig. 1A) (Supplementary Table **S1**)  Supplementary Table S1

Genes (79): ACLY ADARB1 ADNP AGAP1 ANKRD11 ANKRD52 AP2B1 AP3D1 APBA1 ARHGAP21 ATP5PO BRD4 CALM1 CALM3 CDC42BPB CDK16 CDK17 CLASP1 COL3A1 CTBP1 CTNNB1 CUX1 CYFIP2 DAB2IP DLG4 DLGAP4 EIF4G2 EIF4G3 ENO2 FOXO3 FSCN1 FYN GAP43 GCN1 GNB1 GNG3 HDAC1 HIPK2 HTT HUWE1 INPP4A ITSN1 JAK1 KIF5C LARGE1 MACF1 MAP1B MYH10 NAV2 NCKAP1 NCOA1 NDST1 NRN1 PACS1 PLD3 PLEC PPP2R1A PPP3CA PRICKLE2 PSAP PTEN PTK2 RPTOR SBF1 SHANK2 SREBF2 STK25 STXBP5 SYNE1 SYT1 TAGLN TAOK2 THYN1 TSC22D1 UBQLN1 ULK1 USP22 WDFY3 ZFYVE1
Column: 41420_2023_1340_MOESM5_ESM.xlsx-FUS_WT-FUS_P525L-FMRP-Unnamed_2
Caption: and by FUSP525L in the 3′UTR, 70 candidates with the highest z-score (Supplementary Table **S3**)  Supplementary Table S3

Genes (318): AAK1 ABCA3 ABR ACO2 ACTB ADCY1 ADD1 ADGRL3 AFF3 AGAP3 AGPAT3 AGTPBP1 AKAP9 AKT3 ALS2 AMPH ANAPC1 ANK2 ANK3 AP1B1 AP2A1 APBB1 APC APC2 APLP1 APP ARF3 ARFGEF1 ARHGAP32 ARHGEF11 ARHGEF12 ARHGEF17 ARHGEF2 ARID1B ARID2 ARNT2 ARRB1 ASH1L ASPNAT ATF7IP ATG9A ATMIN ATN1 ATP1A1 ATP1B1 ATP2B4 ATP5F1A ATP5F1B ATP6V0A1 ATP6V1B2 ATXN1 AUTS2 BAP1 BCR BIRC6 BMPR2 BRSK1 BSN C2CD2L CAMK2N1 CAMKK2 CAMTA1 CAND1 CBX6 CDC42BPA CDK5R1 CDKL5 CELF5 CELSR2 CELSR3 CHD4 CHD6 CHD8 CHN1 CHST2 CIC CKAP5 CLASP2 CLCN3 CLEC16A CLSTN1 CLTC CNP CPE CREBBP CRMP1 CRTC1 CTNND2 DCLK1 DCTN1 DDX24 DENND5A DHX30 DIRAS2 DLGAP1 DMWD DNAJC6 DOCK4 DPYSL2 DST DUSP8 DYNC1H1 EEF2 EGR1 EHMT2 EIF4G1 ELMO2 EML2 ENC1 EP400 EPB41L1 EPHA4 EPN1 FAM120A FAM171B FASN FBXL19 GABBR1 GLUL GNAL GNAS GPAM GPM6A GRIN2A GRK2 GSK3B GTF3C1 HDAC4 HDLBP HERC1 HIPK3 HIVEP1 HIVEP2 HK1 HNRNPUL1 IDS IPO5 IRS2 JPH3 KCNC3 KDM5C KDM6B KIF1A KIF1B KIF21A KIF21B KIF3C KIF5A KLC1 LARS2 LINGO1 LLGL1 LMTK2 LRP1 LRRC41 LRRC4B LRRC8B MADD MAGED1 MAP1A MAP2 MAP4 MAP7D1 MAPK1 MAZ MBP MED13 MEF2D MFHAS1 MIB1 MRTFB MTMR4 MTSS2 MYCBP2 MYO18A MYO5A NAV1 NBEA NCAM1 NCOA2 NCOA6 NCOR1 NCS1 NFIC NHSL1 NISCH NLGN2 NRIP1 NRXN2 NRXN3 NSD1 NSF NUP98 OGDH OXR1 PCDH1 PCDHA4 PCNX1 PDE4DIP PDZD8 PER1 PFKM PGM2L1 PHF12 PHLDB1 PIKFYVE PINK1 PJA2 PKP4 PLXNA2 PLXNA4 POLR2A PPM1E PPP1R9B PPP2R2C PPP2R5B PRKACB PRR12 PTCH1 PTPN11 PTPRD PTPRG PTPRS PUM1 PUM2 RALGDS RAPGEF1 RERE RHOB RHOBTB2 RTN1 RTN3 RTN4 RUBCN RUSC1 RUSC2 SALL2 SAMD4B SASH1 SCAP SEC16A SECISBP2L SETD5 SETX SLC12A6 SLC4A8 SLC8A1 SLITRK5 SMARCA2 SMARCA4 SMARCC2 SMG1 SMPD3 SNAP91 SNPH SON SORBS2 SORL1 SORT1 SPEN SPIRE1 SPRED1 SPTBN1 SRGAP3 SRRM2 STXBP1 SUPT6H SV2A SYNGAP1 SYNGR1 TANC2 TAOK1 TBC1D9 TCF20 TCF4 TEF TLE3 TMEM63B TMOD2 TNKS TNPO2 TNRC18 TNRC6B TPPP TRAK1 TRAK2 TRIM2 TRIM32 TRIM9 TRIP12 TSHZ1 TTBK2 TTC3 TTLL7 TUBB3 TULP4 UBA1 UBAP2L UBE2O UBE3C UBQLN2 UBR5 ULK2 VAMP2 VPS13D WASF1 WDR13 WDR6 WNK1 WWC1 XPO6 XPO7 YWHAG ZC3H4 ZCCHC14 ZFR ZMIZ1 ZNF704
Column: 41420_2023_1340_MOESM5_ESM.xlsx-FUS_P525L-FMRP-Unnamed_2
Caption: and by FUSP525L in the 3′UTR, 70 candidates with the highest z-score (Supplementary Table **S3**)  Supplementary Table S3

Genes (80): ACLY ADARB1 ADNP AGAP1 ANKRD11 ANKRD52 AP2B1 AP3D1 APBA1 ARHGAP21 ATP5PO BRD4 CALM1 CALM3 CDC42BPB CDK16 CDK17 CLASP1 COL3A1 CTBP1 CTNNB1 CUX1 CYFIP2 DAB2IP DLG4 DLGAP4 EIF4G2 EIF4G3 ELAVL4 ENO2 FOXO3 FSCN1 FYN GAP43 GCN1 GNB1 GNG3 HDAC1 HIPK2 HTT HUWE1 INPP4A ITSN1 JAK1 KIF5C LARGE1 MACF1 MAP1B MYH10 NAV2 NCKAP1 NCOA1 NDST1 NRN1 PACS1 PLD3 PLEC PPP2R1A PPP3CA PRICKLE2 PSAP PTEN PTK2 RPTOR SBF1 SHANK2 SREBF2 STK25 STXBP5 SYNE1 SYT1 TAGLN TAOK2 THYN1 TSC22D1 UBQLN1 ULK1 USP22 WDFY3 ZFYVE1
Column: 41420_2023_1340_MOESM6_ESM.xlsx-Design_Data-Gene_name
Caption: a specific fluorescent barcode, creating two sequence-specific probes for each target transcript (Supplementary Table **S4**)  Supplementary Table S4

Paper: PMC9879958
